Source: Rummagene, which extracts columns of genes from supplementary tables. Genes are given as human symbols even where the study used another organism, and not in the table's order.

Genes (8): GATA3 POU5F1 SRF DDIT3 ATF3 TEAD4 ATF4 MEF2D
Column: vbad031.nxml--Factor; vbad031.nxml--Common_name
Caption: 2012; Lesluyes et al., 2014. Ranks correspond to the ChIPped transcription factor’s known motif (**Table 2**)  JASPAR CORE 2016 (Mathelier et al., 2016) vertebrate motifs used in this studyAtf3ATF4Ddit3::CebpaGATA3MEF2DPou5f1::Sox2SRFTEAD4

Genes (5): SRF MEF2D ATF4 TEAD4 GATA3
Column: vbad031.nxml--Motif_name

Paper: PMC10074035
